Gene lists read by software from the paper's tables and supplementary files (Rummagene). Names were converted to human gene symbols, whatever the organism studied; row order is not kept.

Genes (12): MT-ATP6, MT-ATP8, MT-CO1, MT-CO2, MT-CO3, MT-ND1, MT-ND2, MT-ND3, MT-ND4, MT-ND4L, MT-ND5, MT-ND6
Column: 1471-2148-12-248-S4.docx-0-Source_of_variation; 1471-2148-12-248-S4.docx-0-Degrees_of_freedom; 1471-2148-12-248-S4.docx-0-P_rand_obs
Caption: the whole genome dataset gave an overall ΦST = 0.036 (P = 0.022 ± 0.00**4**)  Additional file 4AMOVA results for whole genome, individual coding genes, and the control region (CR). Presented are the ΦST (a direct analogue of Wright's FST for nucleotide sequence diversity), the probability that the observed data is within the range of the random data (p(rand=obs)), the probability of randomly getting an FST that is higher than the observed data (P(rand>obs)), and the overall probability (P). On application of sequential Bonferroni correction, or a false discovery rate of 0.05, only the AMOVA for COX2 remains significant  Click here for file

Paper: PMC3545857
